Source: Rummagene, which extracts columns of genes from supplementary tables. Genes are given as human symbols even where the study used another organism, and not in the table's order.

Genes (59): ABCC4 ABCG5 ABCG8 ABO ACE ACTB ACTN1 ADA ADAMTS13 AIM2 ANKRD26 ANO6 AP3B1 AP3D1 APOA5 ARPC1B BAZ1B BLOC1S3 BLOC1S6 C1S C2 C3 C3AR1 C4BPA C5 C5AR1 C9 CADM1 CALR CAMP CARD8 CASP1 CASP4 CASP5 CD14 CD163 CD27 CD46 CD70 CDC42 CETP CFB CFD CFH CFHR1 CFHR2 CFHR3 CFHR4 CFHR5 CFI CHI3L1 CORO1A CPB2 CRP CST1 CST4 CTPS1 CXCL8 CYCS
Column: fcvm-10-1189320.pdf-2-Gene

Genes (54): CYP4V2 DGKE DIAPH1 DTNBP1 EDEM2 ETV6 F11 FADD FAS FASLG FCGR2A FERMT3 FGA FGB FGG FLI1 GATA2 GCKR GDF15 GFI1B GGCX GNE GP1BA GP6 GP9 GRN HABP2 HAVCR2 HIVEP1 HOXA11 HPS1 HPS3 HPS4 HPS5 HPS6 HRG IFI16 IFIH1 IFNA1 IFNA10 IFNA13 IFNA14 IFNA16 IFNA17 IFNA2 IFNA21 IFNA4 IFNA5 IFNA6 IFNA7 IFNA8 IFNAR1 IFNAR2 IFNB1
Column: fcvm-10-1189320.pdf-3-Gene

Genes (57): IFNE IFNK IFNW1 IKZF5 IL10 IL18 IL1B IL2RA IL6 IRAK4 IRF7 IRF9 ITGA2B ITGB3 ITIH3 ITK JAK1 JAK2 KDSR KIF25 KLKB1 KNG1 LAMP1 LBP LCN2 LIPA LMAN1 LRG1 LYST MASP2 MCFD2 MECOM MEFV MMACHC MMP9 MPL MPO MTHFR MVK MYD88 MYH9 NAP1L4 NBEA NBEAL2 NEK7 NLRC4 NLRP1 NLRP3 NLRP6 NLRP7 NR1I2 PDGFA PDGFB PF4 PLA2G4A PLAT PLAU
Column: fcvm-10-1189320.pdf-4-Gene

Genes (54): PLG PNP PRG4 PROC PROCR PTGS1 PTX3 PYCARD RAB27A RASGRP2 RGS7 RUNX1 S100A8 S100A9 SAA1 SAA2 SELP SERPINA1 SERPINA3 SERPINC1 SERPIND1 SERPINE1 SERPINF2 SLC44A2 SLC7A7 SLFN14 SRC STAB2 STAT1 STIM1 STX11 STXBP2 STXBP5 TBK1 TBXA2R TBXAS1 TC2N THBD THPO TICAM1 TLR3 TNFRSF1A TPM4 TRPM7 TSPAN15 TUBB1 TYK2 UNC13D UNC93B1 VIPAS39 VKORC1 VPS33B VWF WT1
Column: fcvm-10-1189320.pdf-5-Gene

Genes (14): AIM2 AP3B1 C4BPA CFB F11 F5 IFIH1 ITK JAK1 LYST MECOM NEK7 RGS7 TLR3
Column: fcvm-10-1189320.pdf-6-Unnamed_0

Paper: PMC10284151
